Paper: PMC12853929
Source: Rummagene, which extracts columns of genes from supplementary tables. Genes are given as human symbols even where the study used another organism, and not in the table's order.

Column: 12951_2026_4046_MOESM1_ESM.docx-0-Name
Genes (7): ACAN FTL GAPDH GPX4 HSPA5 MMP13 TFRC
